Paper: PMC4720018
Source: Rummagene, which extracts columns of genes from supplementary tables. Genes are given as human symbols even where the study used another organism, and not in the table's order.

Column: main.nxml--Purinergic_receptor
Caption: signaling contributes to the death of Schwann cells transplanted into the spinal cord [130] (**Table 2**)  Involvement of P2 receptors during MSC differentiationP2X4P2X5P2X6P2X7P2Y1P2Y2P2Y4P2Y11P2Y13P2Y14
Genes (9): P2RX6, P2RY1, P2RY13, P2RY2, P2RX7, P2RY14, P2RY4, P2RX4, P2RX5
